Paper: PMC2717139
Gene lists read by software from the paper's tables and supplementary files (Rummagene). Names were converted to human gene symbols, whatever the organism studied; row order is not kept.

Column: ehp-117-1116.nxml--Cytokine
Caption: chemokines in the BAL fluid provided further evidence of UFP adjuvant effects in vivo (**Table 2**)  The effects of UFP on cytokine levels in the lung (mean ± SE)TNF-αIFN-γIL-5IL-4IL-13KCIL-6MCP-1MIP1-α
Genes (6): CALCA, IL5, IL13, IL6, IL4, CCL2
